Paper: PMC8758493
Gene lists read by software from the paper's tables and supplementary files (Rummagene). Names were converted to human gene symbols, whatever the organism studied; row order is not kept.

Column: 41380_2021_1068_MOESM2_ESM.xlsx-NPCs-Glycolysis_NPCs; 41380_2021_1068_MOESM2_ESM.xlsx-Astrocytes-Glycolysis_Astrocytes
Caption: = 5 Control and n = 5 LOAD NPCs and astrocytes (total n = **2**)  Table S2
Genes (57): ADPGK, ALDOA, ALDOB, ALDOC, DLAT, ENO1, ENO2, ENO3, ENO4, FBP1, FBP2, G6PC1, G6PC2, G6PC3, GALM, GAPDH, GAPDHS, GCK, GCKR, GPI, HK1, HK2, HK3, HKDC1, LDHA, LDHAL6A, LDHAL6B, LDHB, LDHC, LDHD, PCK1, PCK2, PDHA1, PDHA2, PDHB, PDHX, PFKFB1, PFKFB2, PFKFB3, PFKFB4, PFKL, PFKM, PFKP, PGD, PGK1, PGK2, PGM1, PGM2, PGM2L1, PGM3, PGM5, PKLR, PKM, PYGB, PYGL, PYGM, TPI1

Column: 41380_2021_1068_MOESM2_ESM.xlsx-NPCs-CAC_NPCs; 41380_2021_1068_MOESM2_ESM.xlsx-Astrocytes-CAC_Astrocytes
Caption: = 5 Control and n = 5 LOAD NPCs and astrocytes (total n = **2**)  Table S2
Genes (42): ACO1, ACO2, CS, FAHD1, FAHD2A, FAHD2B, FH, GOT1, GOT1L1, GOT2, GPT, GPT2, IDH1, IDH2, IDH3A, IDH3B, IDH3G, MDH1, MDH1B, MDH2, ME1, ME2, ME3, OGDH, OGDHL, PC, PDK1, PDK2, PDK3, PDK4, PDPR, SDHA, SDHAF1, SDHAF2, SDHAF3, SDHAF4, SDHB, SDHC, SDHD, SUCLA2, SUCLG1, SUCLG2

Column: 41380_2021_1068_MOESM2_ESM.xlsx-NPCs-ETC_NPCs; 41380_2021_1068_MOESM2_ESM.xlsx-Astrocytes-ETC_Astrocytes
Caption: = 5 Control and n = 5 LOAD NPCs and astrocytes (total n = **2**)  Table S2
Genes (213): ATP5F1A, ATP5F1B, ATP5F1C, ATP5F1D, ATP5F1E, ATP5IF1, ATP5MC1, ATP5MC2, ATP5MC3, ATP5ME, ATP5MF, ATP5MF-PTCD1, ATP5MG, ATP5MGL, ATP5PB, ATP5PD, ATP5PF, ATP5PO, ATPAF1, ATPAF2, CHCHD1, CHCHD10, CHCHD2, CHCHD3, CHCHD4, CHCHD5, CHCHD6, CHCHD7, COQ10A, COQ10B, COQ2, COQ3, COQ4, COQ5, COQ6, COQ7, COQ9, COX10, COX11, COX14, COX15, COX16, COX17, COX18, COX19, COX20, COX4I1, COX4I2, COX5A, COX5B, COX6A1, COX6A2, COX6B1, COX6B2, COX6C, COX7A1, COX7A2, COX7A2L, COX7B, COX7B2, COX7C, COX8A, COX8C, COXFA4, COXFA4L2, CYB561, CYB561A3, CYB561D1, CYB561D2, CYB5A, CYB5B, CYB5D1, CYB5D2, CYB5R1, CYB5R2, CYB5R3, CYB5R4, CYB5R5, CYBA, CYBB, CYBRD1, CYC1, CYCS, CYFIP1, CYFIP2, CYGB, CYLC1, CYLC2, CYLD, CYP11A1, CYP11B1, CYP11B2, CYP17A1, CYP19A1, CYP1A1, CYP1A2, CYP1B1, CYP20A1, CYP21A2, CYP24A1, CYP26A1, CYP26B1, CYP26C1, CYP27A1, CYP27B1, CYP27C1, CYP2A13, CYP2A6, CYP2A7, CYP2B6, CYP2C18, CYP2C19, CYP2C8, CYP2C9, CYP2D6, CYP2D7, CYP2E1, CYP2F1, CYP2J2, CYP2R1, CYP2S1, CYP2U1, CYP2W1, CYP39A1, CYP3A4, CYP3A43, CYP3A5, CYP3A7, CYP3A7-CYP3A51P, CYP46A1, CYP4A11, CYP4A22, CYP4B1, CYP4F11, CYP4F12, CYP4F2, CYP4F22, CYP4F3, CYP4F8, CYP4V2, CYP4X1, CYP4Z1, DMAC2, DMAC2L, NDUFA1, NDUFA10, NDUFA11, NDUFA12, NDUFA13, NDUFA2, NDUFA3, NDUFA5, NDUFA6, NDUFA7, NDUFA8, NDUFA9, NDUFAB1, NDUFAF1, NDUFAF2, NDUFAF3, NDUFAF4, NDUFAF5, NDUFAF6, NDUFAF7, NDUFB1, NDUFB10, NDUFB11, NDUFB2, NDUFB3, NDUFB4, NDUFB5, NDUFB6, NDUFB7, NDUFB8, NDUFB9, NDUFC1, NDUFC2, NDUFC2-KCTD14, NDUFS1, NDUFS2, NDUFS3, NDUFS4, NDUFS5, NDUFS6, NDUFS7, NDUFS8, NDUFV1, NDUFV2, NDUFV3, PET100, PET117, SDHA, SDHAF1, SDHAF2, SDHAF3, SDHAF4, SDHB, SDHC, SDHD, UQCC1, UQCC2, UQCC3, UQCR10, UQCR11, UQCRB, UQCRC1, UQCRC2, UQCRFS1, UQCRH, UQCRHL, UQCRQ, WDR93, ZFTRAF1

Column: 41380_2021_1068_MOESM2_ESM.xlsx-NPCs-beta-oxidation_and_MAS_NPCs
Caption: = 5 Control and n = 5 LOAD NPCs and astrocytes (total n = **2**)  Table S2
Genes (137): ABAT, ABHD1, ABHD10, ABHD11, ABHD12, ABHD12B, ABHD13, ABHD14A, ABHD14A-ACY1, ABHD14B, ABHD15, ABHD16A, ABHD16B, ABHD17A, ABHD17B, ABHD17C, ABHD2, ABHD3, ABHD4, ABHD5, ABHD6, ABHD8, ACAA1, ACAA2, ACACA, ACACB, ACAD10, ACAD11, ACAD8, ACAD9, ACADL, ACADM, ACADS, ACADSB, ACADVL, ACAN, ACAP1, ACAP2, ACAP3, ACAT1, ACAT2, ACOT1, ACOT11, ACOT12, ACOT13, ACOT2, ACOT4, ACOT6, ACOT7, ACOT8, ACOT9, ACOX1, ACOX2, ACOX3, ACOXL, ACSBG1, ACSBG2, ACSF2, ACSF3, ACSL1, ACSL3, ACSL4, ACSL5, ACSL6, ACSM1, ACSM2A, ACSM2B, ACSM3, ACSM4, ACSM5, ACSM6, ACSS1, ACSS2, ACSS3, AMACR, BBOX1, BCKDHA, BCKDHB, BDH1, BDH2, CPT1A, CPT1B, CPT1C, CPT2, CPTP, CROT, DECR1, DECR2, ECH1, ECHDC1, ECHDC2, ECHDC3, ECHS1, ECI1, ECI2, EHHADH, ETFA, ETFB, ETFDH, GLUD1, GLUD2, GLUL, HADH, HADHA, HADHB, HPD, HPDL, HPGD, HPGDS, HPN, HSD11B1, HSD11B1L, HSD11B2, HSD17B1, HSD17B10, HSD17B11, HSD17B12, HSD17B13, HSD17B14, HSD17B2, HSD17B3, HSD17B4, HSD17B6, HSD17B7, HSD17B8, HSD3B1, HSD3B2, HSD3B7, HSDL1, HSDL2, NOXRED1, SDR16C5, SDR39U1, SDR42E1, SDR9C7, SLC22A5, SLC25A12

Column: 41380_2021_1068_MOESM2_ESM.xlsx-NPCs-other_genes_NPCs; 41380_2021_1068_MOESM2_ESM.xlsx-Astrocytes-other_genes_Astrocytes
Caption: = 5 Control and n = 5 LOAD NPCs and astrocytes (total n = **2**)  Table S2
Genes (47): ARG1, ARG2, ASL, ASS1, BCAT1, BCAT2, CPS1, GPD1, GPD1L, GPD2, IGF1, IGF1R, IGF2, INS, INS-IGF2, INSC, INSIG1, INSIG2, INSL3, INSL4, INSL5, INSL6, INSM1, INSM2, INSR, INSRR, IRS1, IRS2, IRS4, ODC1, OTC, SLC2A1, SLC2A10, SLC2A11, SLC2A12, SLC2A13, SLC2A14, SLC2A2, SLC2A3, SLC2A4, SLC2A4RG, SLC2A5, SLC2A6, SLC2A7, SLC2A8, SLC2A9, SRR

Column: 41380_2021_1068_MOESM2_ESM.xlsx-Astrocytes-beta-oxidation_and_MAS_Astrocytes
Caption: = 5 Control and n = 5 LOAD NPCs and astrocytes (total n = **2**)  Table S2
Genes (138): ABAT, ABHD1, ABHD10, ABHD11, ABHD12, ABHD12B, ABHD13, ABHD14A, ABHD14A-ACY1, ABHD14B, ABHD15, ABHD16A, ABHD16B, ABHD17A, ABHD17B, ABHD17C, ABHD2, ABHD3, ABHD4, ABHD5, ABHD6, ABHD8, ACAA1, ACAA2, ACACA, ACACB, ACAD10, ACAD11, ACAD8, ACAD9, ACADL, ACADM, ACADS, ACADSB, ACADVL, ACAN, ACAP1, ACAP2, ACAP3, ACAT1, ACAT2, ACOT1, ACOT11, ACOT12, ACOT13, ACOT2, ACOT4, ACOT6, ACOT7, ACOT8, ACOT9, ACOX1, ACOX2, ACOX3, ACOXL, ACSBG1, ACSBG2, ACSF2, ACSF3, ACSL1, ACSL3, ACSL4, ACSL5, ACSL6, ACSM1, ACSM2A, ACSM2B, ACSM3, ACSM4, ACSM5, ACSM6, ACSS1, ACSS2, ACSS3, AMACR, BBIP1, BBOX1, BCKDHA, BCKDHB, BDH1, BDH2, CPT1A, CPT1B, CPT1C, CPT2, CPTP, CROT, DECR1, DECR2, ECH1, ECHDC1, ECHDC2, ECHDC3, ECHS1, ECI1, ECI2, EHHADH, ETFA, ETFB, ETFDH, GLUD1, GLUD2, GLUL, HADH, HADHA, HADHB, HPD, HPDL, HPGD, HPGDS, HPN, HSD11B1, HSD11B1L, HSD11B2, HSD17B1, HSD17B10, HSD17B11, HSD17B12, HSD17B13, HSD17B14, HSD17B2, HSD17B3, HSD17B4, HSD17B6, HSD17B7, HSD17B8, HSD3B1, HSD3B2, HSD3B7, HSDL1, HSDL2, NOXRED1, SDR16C5, SDR39U1, SDR42E1, SDR9C7, SLC22A5, SLC25A12
